Paper: PMC8920729
Source: Rummagene, which extracts columns of genes from supplementary tables. Genes are given as human symbols even where the study used another organism, and not in the table's order.

Column: jvms-84-282.nxml--Gene
Caption: in the two TYRP1 gene polymorphisms, so these polymorphisms were excluded from the analysis (**Table 4**)  Genotype of each gene polymorphism for association analysisMC1RTYRP1MLPHCBD103MFSD12ASIP
Genes (5): ASIP, MC1R, MFSD12, MLPH, TYRP1
